Paper: PMC2805450
Source: Rummagene, which extracts columns of genes from supplementary tables. Genes are given as human symbols even where the study used another organism, and not in the table's order.

Column: v1.xml-Table_1-Gene_region
Genes (15): IL7R BLTP1 AGAP2 SLC30A8 CDKN2B KIF5A DEFB129 UGT3A1 NAA25 ERBB3 GC CTLA4 CDKAL1 SLC22A4 NCF4
